Paper: PMC7403338
Source: Rummagene, which extracts columns of genes from supplementary tables. Genes are given as human symbols even where the study used another organism, and not in the table's order.

Column: 41598_2020_70010_MOESM2_ESM.xlsx-LiVCP_homologs-Supplementary_Table_S1_Overlap_between_the_BioGRID_VCP_interactors_and_Leishmania_homologs
Caption: Supplementary file2
Genes (122): NUB1, ACTB, SVIP, PTPRO, NPLOC4, HTT, RPS9, CANX, UBB, ASPSCR1, TUBB, TUBB4B, ANKRD13A, CAV1, L3MBTL1, NACA2, PLAA, ATXN3, ZFAND2B, CCT5, VCPIP1, PSMA4, YOD1, FUS, YWHAZ, VCPKMT, VCF1, SH2D2A, HERPUD1, PPP1CC, PDCD4, CFTR, ATXN7, UBXN2B, NF1, BRSK2, UBXN7, TARDBP, AR, SPRTN, STUB1, WAC, PPM1B, UBC, MDM2, PRKN, NFKBIA, DSP, UBR4, AUP1, CUL3, UBXN10, PPP2R1A, GTF3C5, OTULIN, SCD, RAB11B, PSMA2, VCAM1, NGLY1, PSMA1, CD3D, CCNB1, CUL7, PPT1, CCT2, GZMK, VCP, BTRC, FAF1, PPP2CA, ANKRD13B, UBXN1, INSIG1, ANKZF1, AMFR, UBXN6, NSFL1C, BRCA1, INSIG2, RNF19A, CEP55, BAG6, DERL2, TRIM13, UFD1, COPS5, DERL1, UBXN2A, TP53, ANKRD13D, ATXN1, HSP90AA1, CUL1, UBE4B, FAF2, NCAPH, HSPA8, RHBDD1, FCHSD2, UBQLN1, RNF2, PSMD4, WRN, RNF31, TOMM34, UBXN8, GRB2, USP13, APOB, CUL2, SELENOS, ISG15, CDK2, HSPA4, AKT1, SKP1, ELAVL1, HUWE1, UBXN4, SIK2, SYVN1
